Gene lists read by software from the paper's tables and supplementary files (Rummagene). Names were converted to human gene symbols, whatever the organism studied; row order is not kept.

Genes (525): ACADL ACP5 ACTC1 ADAMDEC1 ADAP2 ADCYAP1 ADGRD1 ADGRE2 ADGRG2 ADGRL4 ADIPOQ ADORA3 ADRA2A AIF1 AIM2 AKAP19 ALDH3A1 ALOX5AP AMPD1 AMPD3 ANGPT2 ANGPTL1 ANGPTL7 ANXA3 APCDD1 APELA APOC1 AQP9 ARHGAP18 ARHGAP9 ARHGEF26 ARRDC4 ATP1A2 ATP6V0B BACH2 BCL2A1 BEX1 BIN2 BLNK BMPER BRINP3 BTC BTK C12orf75 C14orf132 C16orf54 C1QA C1QB C1QC C1orf162 C3AR1 C5AR1 C5orf46 C6 CA3 CADM2 CADM3 CAPG CBLN1 CCDC178 CCL11 CCL18 CCL19 CCL21 CCL23 CCL4 CCL5 CCL8 CCN3 CCR1 CCR2 CCR5 CCR7 CD163 CD163L1 CD180 CD1D CD2 CD247 CD27 CD28 CD300A CD300LF CD33 CD37 CD38 CD3D CD48 CD52 CD69 CD72 CD79A CD86 CD8A CD93 CDH19 CEP126 CFAP263 CHAD CHIT1 CHODL CHRDL1 CHST9 CIAO2A CILP CKS2 CLEC10A CLEC1A CLEC4A CLEC4G CLEC5A CLSTN2 CMA1 COL10A1 COL11A1 COL6A6 COL9A3 CORO1A CORO2B COXFA4L2 COXFA4L3 CPA3 CPAMD8 CPVL CR1 CRTAM CRYBG1 CSF1R CST7 CSTA CTHRC1 CTSC CTSE CTSG CTSS CTSW CTTNBP2 CXCL1 CXCL10 CXCL13 CXCL16 CXCL3 CXCL5 CXCL8 CXCR4 CYTIP DAPL1 DCLK1 DDIT4L DENND1C DENND2A DENND2D DHRS13 DHRS9 DOCK10 DOCK8 DOK3 DPP4 EDNRA EFHD1 EMILIN3 ENPEP ENPP2 EOMES EPHX4 ESM1 EVI2A EVI2B F10 F13A1 F3 F5 FABP5 FAM107A FAM20A FAM43B FBP1 FCER1A FCER1G FCGR2B FCGR3B FCMR FCN1 FCRL5 FGF9 FGFBP2 FMO3 FPR1 FPR3 FREM1 FRMD3 FRRS1L FZD10 GALNT3 GALNT6 GAPT GAS7 GATA5 GJA4 GJB2 GLIS1 GMFG GNA15 GPAM GPAT3 GPR160 GPR171 GPR183 GPR34 GPR65 GPR83 GPR84 GPR88 GPRASP1 GPRIN3 GRB14 GREM1 GSKIP GZMA GZMB GZMH GZMK HBB HBD HCK HCLS1 HCST HLA-DMA HLA-DMB HLA-DOB HLA-DPA1 HLA-DQB1 HLA-DRA HLF HMOX1 HOXD8 HPD HPGD HPR HPSE HS3ST2 HSD17B6 HTRA3 HTRA4 HYAL1 IBSP ID1 IGFBP2 IGK IGSF10 IGSF21 IGSF6 IL10RA IL17D IL18 IL18RAP IL21R IL2RA IL2RB IL7R IRAG1 IRF8 ITGA4 ITGAL ITGB2 ITIH3 ITK JAML JCHAIN KBTBD8 KCNK17 KIRREL3 KISS1 KIT KLHL6 KLRB1 KLRF1 KMO KRT14 KRT18 KYNU LAIR1 LAMP3 LAPTM5 LAX1 LCK LCP1 LCP2 LIFR LILRB1 LILRB2 LRRN4CL LST1 LY86 LY96 LYZ MALL MAMDC2 MAOA MAP3K7CL MAPK13 MARCHF1 MCTP1 MEIS2 MEOX1 MFAP5 MGAT4A MMP1 MMP12 MMP13 MMP7 MMP9 MN1 MNDA MPEG1 MRC1 MS4A1 MS4A4A MS4A6A MS4A7 MYO1F MYO5C MYOC MYRIP MZB1 NABP1 NANOS1 NAP1L2 NCF2 NCF4 NCKAP1L NDNF NDP NDRG4 NELL2 NFIA NKG7 NOG NOS3 NPL NSG1 OLFML2A OLR1 OSCAR OSR1 OTC P2RY13 P2RY8 PABPC4L PAMR1 PAX7 PCDHB15 PCDHB5 PDK1 PDZRN4 PI15 PI3 PIK3AP1 PIM2 PIRT PKHD1L1 PKP2 PLA2G7 PLAC8 PLAU PLAUR PLEK PLIN1 PLLP PLN PLP1 PLPP3 PLPP4 PLVAP PNMA8A PNOC PODXL POU2AF1 PPBP PPP1R14A PPP1R1B PRDM1 PRIMA1 PRKAR2B PTGFR PTHLH PTP4A3 PTPN13 PTPN20 PTPRB PTPRC PTPRR PVRIG PXDNL RAB38 RAC2 RASGRP1 RASSF6 RCAN2 RCSD1 RELN RGS1 RGS18 RGS19 RHOH RNASE2 RNASE6 RNF128 RPS6KA1 RSPO3 RUBCNL RUNDC3B RUNX3 S100A8 S100A9 SACK1D SALL1 SALL3 SAMD5 SAMSN1 SASH3 SCARA3 SCARA5 SCG2 SCN7A SDC1 SELL SERPINA1 SH3RF2 SHC4 SLA SLAIN1 SLAMF7 SLAMF8 SLC14A1 SLC16A10 SLC16A6 SLC16A9 SLC2A5 SLC38A6 SLC44A3 SLC6A1 SLPI SMCO4 SMOC2 SMTNL2 SNX10 SOX7 SOX8 SOX9 SP140 SPAG4 SPCS3 SPINT2 SPOCK3 SPP1 SRGN ST6GALNAC1 ST8SIA4 STAT4 STC1 STEAP1 STK17B STMN2 SUCNR1 SUGCT SYBU SYK SYT17 SYTL1 TBC1D10C TCEAL2 TDO2 TFEC TGFBI THBS4 THEMIS2 TIGAR TIMD4 TIPE2 TLCD4 TLR2 TLR8 TM4SF18 TMEM100 TMEM119 TMEM130 TMEM132C TMEM163 TMEM200A TMEM255A TNFAIP8 TNFRSF11B TNFRSF17 TNFSF8 TPSAB1 TPSB2 TRAT1 TREM1 TREM2 TRHDE TSHZ2 TSPAN13 TSPAN8 TUBAL3 TUBB2B TYROBP VAMP8 VANGL2 VAT1L VCAM1 VLDLR VNN1 VNN2 VSIG4 VWF WASF3 WFDC1 WNT2 XKR4 ZC3H12D ZNF521 ZNF711 ZNF713 ZNRF3
Column: Table_2.XLSX-GSE51472-symbol
Caption: cluster heatmap (Figure 1). Detailed expression profiles of the DEGs were shown in the **Supplementary Table S2**  Click here for additional data file

Genes (412): ABLIM1 ACADL ACAN ACP5 ADAM12 ADAMDEC1 ADAMTS15 ADAMTS5 ADH1B ADM5 ADORA2B ADRA2A AGTR1 AKAP19 AKR1C2 AKR1C3 ALDH1A1 ALDH2 ALDH6A1 ALKAL2 ANGPTL1 ANGPTL2 ANKRD46 ANLN ANXA3 AOX1 APCDD1L APELA AR ARHGEF26 ARL4C ART4 ATOH8 ATP10D ATP1A2 ATP1B1 BAMBI BCAT1 BEX2 BEX4 BEX5 BMAL2 BNIP3L BTBD3 BTC BUB1B C1orf162 C5AR1 C6 C7 C8orf88 CA12 CA3 CAB39L CADM2 CAV1 CCDC146 CCDC80 CCL19 CCL23 CCL5 CCL7 CCN4 CCN5 CD14 CD248 CD27 CD300C CD52 CD86 CD93 CDK5 CDO1 CEMIP CENPK CENPM CEP55 CFI CGRRF1 CHI3L1 CHODL CHRDL1 CHRDL2 CHST9 CHSY3 CLEC11A CLEC4G CLEC5A CLSTN2 CMA1 COCH COL10A1 COL11A1 COL12A1 COL15A1 COL1A1 COL1A2 COL3A1 COL4A1 COL4A2 COL4A4 COL5A1 COL5A2 COL6A2 COL6A3 COL6A6 COMP COXFA4L2 COXFA4L3 CPNE3 CR1 CRABP2 CRLF1 CRTAC1 CRYBG1 CSF1R CSTA CTHRC1 CTNNAL1 CTSB CTSC CTSG CTTNBP2 CXCL12 CXCL16 CXCL5 CYBC1 CYP4B1 DDX5 DDX60 DOCK10 DPY19L2 DRAM1 ECHDC2 ECM1 EFEMP1 EGR2 EHBP1 EMILIN1 ENPP1 ENPP2 EOMES ERFE EVA1C F10 FAM124B FAM133A FAM169A FAM20A FAP FAT1 FBLN5 FCER1G FCGR3B FCN1 FGF2 FGL2 FHL1 FHL2 FKBP10 FKBP11 FMC1 FMO2 FMO3 FN1 FNDC1 FPR1 FREM1 FRMD3 FRZB FYB1 GAP43 GHR GMFG GNLY GPD1L GPM6A GPR137B GPR160 GPR65 GPR68 GPR84 GPRASP1 GPRIN3 GPX8 GUCY1A2 GXYLT2 GZMA HCK HERC5 HEY2 HIBCH HIF1A HK3 HLA-DMB HLA-DPA1 HMCN1 HMOX1 HPSE HRH1 HSPA6 IBSP ID1 ID2 IDO1 IER2 IFIT5 IGF1 IGFBP4 IGSF10 IGSF21 IL4I1 INHBA INTU IRS2 ISLR ISM1 ITLN1 ITM2A JADE1 KANK1 KCNK17 KDELR3 KIF11 KIF13B KIF21A KIF5C KLF4 KLRB1 KRT14 KRT18 KRT86 KYNU LAMA2 LAPTM5 LHFPL2 LIFR LNP1 LONRF2 LOX LOXL1 LRRC15 LSP1 LTB LUM LY86 LY96 LYRM1 MAGED1 MAOA MAP4K3 MAPK13 MATN2 MEIS2 METRNL MFAP5 MGST1 MMP1 MMP12 MMP9 MNDA MOAP1 MPPED2 MPV17 MTUS1 MXI1 MXRA5 MYOC MYRIP NAP1L2 NAP1L5 NBEA NCOR2 NDRG2 NEURL2 NICOL1 NID2 NME7 NQO1 NRARP NUSAP1 OLFML2B ORAI1 P2RY14 P2RY6 PAG1 PCDH12 PCDH9 PCDHB5 PDK4 PDZRN4 PFN1 PHOSPHO2 PHYH PIAS1 PILRA PIR PLA2G5 PLA2G7 PLAU PLAUR PLEK PLLP PLOD2 PLPP3 PLPP4 PLPPR4 PLTP PMCH PPBP PRAF2 PRG4 PRIMA1 PRKAR2B PRND PRSS35 PTGDS PTGS2 PWWP3B PXDN PYCARD RAI2 RARRES1 RBMS3 RCN3 RERG RFLNB RGS19 RHOU RRM2 S100A16 S100A8 S100A9 SCARA5 SCG2 SCN4B SCN7A SDC1 SELENBP1 SEMA3G SERPINA1 SFRP1 SFRP2 SHC4 SIPA1L2 SLA SLAMF8 SLC16A10 SLC16A6 SLC16A9 SLC6A16 SLITRK5 SLPI SMCO3 SMYD4 SPARCL1 SPHK1 SPOCK1 SPP1 SPRY2 ST6GALNAC2 STEAP1 STMN2 SULF1 SYNDIG1 TAC1 TAF7 TBC1D2 TCEAL2 TCEAL7 TDO2 TGFBR3 THBS2 THY1 TIPARP TIPE1 TLCD4 TLR2 TLR8 TMEM119 TMEM132C TMEM158 TMEM192 TMEM200A TMEM38A TMEM45A TMOD1 TNC TNFAIP6 TNFRSF11B TPD52L1 TPSB2 TREM1 TSPAN11 TSPAN8 TSPYL5 TUFT1 TXNIP TYROBP UNC13B UST VAT1L VAV1 VCAM1 VMO1 VMP1 WASF3 WIF1 WLS ZBTB8A ZRSR2 ZWINT
Column: Table_2.XLSX-GSE12644-symbol
Caption: cluster heatmap (Figure 1). Detailed expression profiles of the DEGs were shown in the **Supplementary Table S2**  Click here for additional data file

Genes (433): ACADL ACP5 ACTC1 ADAMDEC1 ADAP2 ADCYAP1 ADIPOQ ADORA3 ADRA2A AIF1 AIM2 AKAP19 ALDH3A1 ALOX5AP AMPD1 AMPD3 ANGPT2 ANGPTL7 ANXA3 APOC1 AQP9 ARHGAP9 ARHGEF26 ARRDC4 ATP1A2 ATP6V0B BACH2 BCL2A1 BEX1 BIN2 BLNK BMPER BRINP3 BTK C16orf54 C1QA C1QB C1QC C1orf162 C3AR1 C5AR1 C6 CA3 CADM2 CADM3 CAPG CBLN1 CCL11 CCL18 CCL19 CCL21 CCL23 CCL4 CCL5 CCL8 CCR1 CCR2 CCR5 CCR7 CD163 CD163L1 CD180 CD1D CD2 CD247 CD27 CD28 CD300A CD300LF CD33 CD37 CD38 CD3D CD48 CD52 CD69 CD72 CD79A CD86 CD8A CD93 CDH19 CHAD CHIT1 CHODL CHRDL1 CHST9 CILP CKS2 CLEC10A CLEC1A CLEC4A CLEC4G CLEC5A CLSTN2 CMA1 COL10A1 COL11A1 COL6A6 COL9A3 CORO1A COXFA4L2 COXFA4L3 CPA3 CPVL CR1 CRTAM CSF1R CST7 CSTA CTHRC1 CTSC CTSE CTSG CTSS CTSW CTTNBP2 CXCL1 CXCL10 CXCL13 CXCL16 CXCL3 CXCL5 CXCL8 CXCR4 CYTIP DCLK1 DENND1C DHRS13 DOCK10 DOCK8 DOK3 DPP4 EDNRA ENPEP ENPP2 EOMES ESM1 EVI2A EVI2B F10 F13A1 F3 F5 FABP5 FAM107A FBP1 FCER1A FCER1G FCGR2B FCGR3B FCN1 FCRL5 FGF9 FGFBP2 FPR1 FPR3 FREM1 FRMD3 FZD10 GALNT3 GALNT6 GAPT GAS7 GATA5 GJA4 GJB2 GMFG GNA15 GPAM GPR171 GPR183 GPR34 GPR65 GPR83 GPR84 GPR88 GPRASP1 GRB14 GREM1 GZMA GZMB GZMH GZMK HBB HBD HCK HCLS1 HCST HLA-DMA HLA-DMB HLA-DOB HLA-DPA1 HLA-DQB1 HLA-DRA HMOX1 HPD HPGD HPR HPSE HS3ST2 HTRA3 HYAL1 IBSP ID1 IGFBP2 IGSF10 IGSF21 IGSF6 IL10RA IL17D IL18 IL18RAP IL21R IL2RA IL2RB IL7R IRF8 ITGA4 ITGAL ITGB2 ITIH3 ITK KBTBD8 KIRREL3 KISS1 KIT KLHL6 KLRB1 KLRF1 KMO KRT14 KRT18 KYNU LAIR1 LAMP3 LAPTM5 LAX1 LCK LCP1 LCP2 LIFR LILRB1 LILRB2 LST1 LY86 LY96 LYZ MALL MAMDC2 MAOA MAPK13 MCTP1 MEIS2 MEOX1 MFAP5 MGAT4A MMP1 MMP12 MMP13 MMP7 MMP9 MNDA MPEG1 MRC1 MS4A1 MS4A4A MS4A6A MS4A7 MYO1F MYO5C MYOC MYRIP MZB1 NABP1 NCF2 NCF4 NCKAP1L NDNF NDP NFIA NKG7 NOG NOS3 NPL OLFML2A OLR1 OSCAR OTC P2RY13 P2RY8 PAMR1 PAX7 PCDHB5 PDK1 PDZRN4 PI15 PI3 PIK3AP1 PIM2 PKP2 PLA2G7 PLAU PLAUR PLEK PLIN1 PLLP PLN PLP1 PLVAP PNOC PODXL POU2AF1 PPBP PPP1R14A PPP1R1B PRDM1 PRKAR2B PTGFR PTHLH PTPN13 PTPRB PTPRC PTPRR RAB38 RAC2 RASGRP1 RASSF6 RCSD1 RELN RGS1 RGS18 RGS19 RHOH RNASE2 RNASE6 RNF128 RPS6KA1 RSPO3 RUNX3 S100A8 S100A9 SACK1D SALL1 SALL3 SAMD5 SAMSN1 SASH3 SCARA3 SCARA5 SCG2 SCN7A SDC1 SELL SERPINA1 SHC4 SLA SLAMF7 SLAMF8 SLC14A1 SLC16A6 SLC2A5 SLC6A1 SLPI SMOC2 SMTNL2 SOX7 SOX8 SOX9 SP140 SPINT2 SPOCK3 SPP1 SRGN ST6GALNAC1 ST8SIA4 STAT4 STC1 STK17B STMN2 SUCNR1 SUGCT SYK SYT17 SYTL1 TBC1D10C TCEAL2 TDO2 TFEC TGFBI THBS4 THEMIS2 TIMD4 TIPE2 TLR2 TLR8 TM4SF18 TMEM119 TMEM130 TMEM163 TMEM200A TMEM255A TNFAIP8 TNFRSF11B TNFRSF17 TNFSF8 TPSAB1 TPSB2 TRAT1 TREM1 TREM2 TRHDE TSHZ2 TSPAN13 TSPAN8 TUBAL3 TUBB2B TYROBP VAMP8 VANGL2 VAT1L VCAM1 VLDLR VNN1 VNN2 VSIG4 VWF WASF3 WFDC1 WNT2 XKR4 ZNF521 ZNRF3
Column: Table_6.XLSX-SM5_weight_W_value-symbol
Caption: CD2, C-C motif chemokine receptor 7 (CCR7), and C-X-C motif chemokine ligand 8 (CXCL8) (**Supplementary Table S6**)  Click here for additional data file

Paper: PMC9276990
